Source: Rummagene, which extracts columns of genes from supplementary tables. Genes are given as human symbols even where the study used another organism, and not in the table's order.

Genes (6): ALDH1L1, CPT1A, CPT1B, CPT1C, CPT2, SLC25A20
Column: mmc1.pdf-3-Abbreviation; mmc4.pdf-10-Abbreviation

Paper: PMC12450569
